Paper: PMC11001961
Gene lists read by software from the paper's tables and supplementary files (Rummagene). Names were converted to human gene symbols, whatever the organism studied; row order is not kept.

Column: 41377_2024_1421_MOESM1_ESM.docx-3-Atom_3
Genes (7): TBL1XR1, C3, C12orf57, NUCLEOLIN, C5, PLAC8, C9

Column: 41377_2024_1421_MOESM1_ESM.docx-6-Atom_3
Genes (10): C12orf57, NUCLEOLIN, BBS9, POLR3H, PLAC8, C6, C2, C5, TBL1XR1, C3

Column: 41377_2024_1421_MOESM1_ESM.docx-7-Atom_3
Genes (9): SUPT20H, C3, C12orf57, NUCLEOLIN, C9, C6, C2, TBL1XR1, C4A

Column: 41377_2024_1421_MOESM1_ESM.docx-7-Atom_4
Genes (12): C12orf57, BBS9, POLR3H, TBL1XR1, C4A, C5, C9, PLAC8, NUCLEOLIN, C3, C2, C6
